Source: Rummagene, which extracts columns of genes from supplementary tables. Genes are given as human symbols even where the study used another organism, and not in the table's order.

Genes (64): JAK3, ITGB1, HNF1B, TLR4, AXIN2, TNFRSF1A, CYP3A5, OLFM4, VIL1, SI, UGT1A6, CYP2C9, IL17RA, NOTCH2, ALPI, UGT2A3, ATOH1, UGT1A1, CES1, UGT2B15, NTS, DLL1, EPHX2, TLR6, HES1, UGT2B7, TJP2, SOX9, ANPEP, FABP6, CHGA, KLF4, REG4, TAS2R38, CYP2D6, MUC17, TLR9, IL6R, IL36R, NEUROG3, ELF3, CYP2C19, SPDEF, IHH, SCNN1B, LGR5, TLR2, JAK1, HNF1A, NOTCH1, CFTR, CYP3A4, CD40, CDH1, GFI1, MKI67, POU2F3, TYK2, MUC2, ACSL5, DLL4, CES2, LYZ, IFNAR1
Column: media-1.xlsx-Taqman_Probes-Gene_Symbol
Caption: School of Medicine. Taqman® probe Assay IDs for all genes analyzed are found in **Table S1**  Table S1. TaqMan probe accession IDs and Ct values used in gene expression analysis

Paper: PMC10542543
